Gene lists read by software from the paper's tables and supplementary files (Rummagene). Names were converted to human gene symbols, whatever the organism studied; row order is not kept.

Genes (50): GABRA1 DCAF12 FNDC3A DMRT3 CLVS2 AP3B2 WDR47 SEC62 ARK2N BCL2L11 NRK PPP3R1 VGLL4 MYLIP MIA3 PAIP1 PLCL2 RFX7 NRG1 SCD5 ETV3 TMCC1 RBM24 ZFAND5 KIF16B BMF DCUN1D1 ZNF652 NAP1L5 CACNB4 IRX5 TP53BP2 CDKN1B WNK3 PLEKHA2 IRF2 HMBOX1 LRRTM2 PIEZO2 EML6 BICDL1 HECTD2 TCF12 CXCL12 RIMS3 RGS6 KIT EIF5A2 NTF3 NOVA1
Column: Table_6.xlsx-ターゲット遺伝子-Supplementary_Table_6_Validated_and_predicted_target_genes_for_Mir221_and_Mir222
Caption: Click here for additional data file

Genes (50): BRWD1 UBE2J1 ARNT PCDHAC1 AXIN2 CHSY1 CASZ1 PCDHA2 PCDHA6 GPBP1 NIPBL SBK1 ARF4 MIER3 C3orf70 NSMCE4A PCDHA13 DCUN1D4 RALGAPA1 GNAI3 CD4 PCDHA4 PCDHA12 ARHGEF7 PCDHA10 YWHAG EIF3J PRUNE1 PCDHA1 PCDHA8 ATF7 PCDHA7 ETS1 SUN2 FOXN2 ATOSA RSBN1L ZFPM2 PCDHA3 DPP8 ZNF385A PCDHA9 MIDN UBN2 SHANK2 PCDHAC2 PCDHA11 PCDHA5 PAIP2 ANGPTL2
Column: Table_6.xlsx-ターゲット遺伝子-Unnamed_1
Caption: Click here for additional data file

Genes (49): AGFG1 CREBZF HNRNPA3 FOS ST8SIA1 ZNF629 STYX GPM6A WDR37 SEMA3B MEGF9 IPO7 ZFP36L2 AZI2 CNR1 PPP2R2A RAB1A HIPK1 TSC22D3 ITGB3 CDK19 TLE3 RUNX2 DDIT4 DNAJC14 IGDCC4 NFYB TOX EEF1AKMT2 ASPH ZMYM2 BEND4 MSL2 TPBG RTL4 SNCB ANKHD1 HOXC10 NFATC3 PTBP3 FMR1 NLK BRWD3 NIPAL4 LRFN2 ARID1A QKI EFCAB14 NAA25
Column: Table_6.xlsx-ターゲット遺伝子-Unnamed_2
Caption: Click here for additional data file

Genes (50): ARL6IP1 ATXN1 REV1 ESR1 VEZF1 VAPB PLPPR1 SLC4A4 RNPS1 USP27X CPNE8 PKDCC KANSL1 IGF2BP2 TCF7L2 IGSF3 PAK1 C11orf87 CTCF RNF44 POGZ PTGR3 RPH3A CBFB GNAI2 CDKN1C H3-3A MLLT6 TP53INP1 CBL TIPARP KSR1 FAM222B KHDRBS2 FAT2 DENND1B SPATS2L ECPAS FRS2 ATP1B1 DKK2 NUFIP2 HIPK2 PDIK1L TLNRD1 ETS2 SH3BP4 SEC23IP SMARCA5 SH3PXD2B
Column: Table_6.xlsx-ターゲット遺伝子-Unnamed_3
Caption: Click here for additional data file

Genes (50): FOXP1 PLEKHA6 TBC1D22B ERBB4 C2CD2 FGF14 CEP350 ADAM11 AP3M1 YTHDC1 GAB1 ANKIB1 RANBP2 BAZ2B FOXP2 AMMECR1 ITGB8 HOXA7 BMERB1 PTBP2 CDH2 MON2 CUX1 SPTSSA LHFPL2 MAP3K2 ATAD2B FAM167A DLG2 PHF2 SRSF2 TAOK1 TIMP3 S100PBP KLF3 PDGFA GALNT18 NANOS1 RAB3GAP2 SOCS1 CNOT2 SLITRK5 PHC2 CAPRIN1 PBX3 AJAP1 IKZF4 EMX2 CD2AP ZNF618
Column: Table_6.xlsx-ターゲット遺伝子-Unnamed_4
Caption: Click here for additional data file

Genes (50): MEX3A TRPS1 GRM1 MAP3K10 FNIP2 TNRC6C EIF4E3 MAPK10 NFAT5 NEXMIF KCNA1 RALA PDZRN4 NDFIP1 OSBPL7 HIPK3 AAK1 SOCS7 RIMBP2 PTCHD1 THRB RREB1 ZNF654 VASH1 CPEB4 SNAP25 STAC FKTN WASF2 PI15 ACVR2B NECTIN1 ZEB2 E2F2 MOSMO ANKRD52 DGKE MARCKS SLC1A2 SDC2 STX1B DNAL1 SPPL3 ITIH5 CMTM4 PCDH10 TCF4 AGPS SNX29 ARK2C
Column: Table_6.xlsx-ターゲット遺伝子-Unnamed_5
Caption: Click here for additional data file

Genes (50): GBX2 CAMK1D MYBL1 ASB4 DDX3X KLC1 HNRNPA0 CHD8 U2SURP SMARCA1 URI1 ZBTB41 CAMTA1 SPRED2 SYBU VKORC1L1 UBE2E3 PHACTR4 LIMS1 FERMT2 DDX3Y MCMDC2 PPP6C FBXO28 PANK3 TEAD1 ASB7 HELQ GUCY1A2 ADAM22 BBC3 INSIG1 PELI1 MAGI2 PDCD10 ATF2 PGAP1 RFX3 CABYR RC3H2 MED12L ATOSA SLC25A37 RAB18 THSD7B HDGF MARK1 SNAP29 STMN1 EFCAB14
Column: Table_6.xlsx-ターゲット遺伝子-Unnamed_6
Caption: Click here for additional data file

Genes (6): ZFP90 LRP10 ANKS1B CAPRIN2 PHEX MAGI1
Column: Table_6.xlsx-ターゲット遺伝子-Unnamed_7
Caption: Click here for additional data file

Paper: PMC8762293
